Paper: PMC10726496
Source: Rummagene, which extracts columns of genes from supplementary tables. Genes are given as human symbols even where the study used another organism, and not in the table's order.

Column: mmc10.xlsx-Table_S12_-_SMR_C4-Unnamed_1
Caption: protein concentration and mRNA expression in GTEx datasets, using summary-data-based Mendelian randomization (SMR). See **Tables S12**  Table S12. SMR results of the C4 protein concentration, related to Figure 2
Genes (38): AGER, APOM, ATP6V1G2, BRD2, BTN2A1, BTN3A2, C4A, C4B, C4BPA, CLIC1, COL11A2, CYP21A2, DXO, FLOT1, HLA-A, HLA-DMA, HLA-DMB, HLA-DQB2, HLA-F, HLA-G, IER3, MOG, NELFE, OR2H2, OR2I1, POU5F1, PPP1R18, PRRC2A, PRSS16, PSMB9, RNF39, SKIC2, TAP2, WHR1, ZFP57, ZKSCAN4, ZSCAN26, ZSCAN9

Column: mmc9.xlsx-Table_S11_-_FUMA_C4-Table_S11_Significant_genes_of_C4_concentration_by_FUMA_related_to_Figure_2
Caption: of the identified genes associated with C4 concentration were on chromosome 6, FUMA/MAGMA (257/263, **Table S11**)  Table S11. Significant genes of C4 concentration by FUMA, related to Figure 2
Genes (245): ABCF1, ABHD16A, ABT1, AGER, AGPAT1, AIF1, ANKS1A, APOM, ARMC12, ATAT1, ATF6B, ATP6V1G2, B3GALT4, BAG6, BAK1, BRD2, BTN1A1, BTN2A1, BTN2A2, BTN3A1, BTN3A2, BTN3A3, BTNL2, C1RL, C1S, C2, C6orf136, C6orf15, C6orf47, C6orf62, CARMIL1, CCHCR1, CDSN, CFB, CLIC1, CLPS, COL11A2, CSNK2B, CUTA, CYP21A2, DAXX, DCDC2, DDAH2, DDR1, DDX39B, DHX16, DXO, EGFL8, EHMT2, EMG1, FKBP5, FKBPL, FLOT1, GABBR1, GNL1, GPANK1, GPSM3, GPX5, GPX6, GRM4, GTF2H4, H1-1, H1-2, H1-5, H1-6, H2AC1, H2AC14, H2AC16, H2AC6, H2BC1, H2BC11, H2BC12, H2BC13, H2BC15, H2BC5, H3C11, H3C12, H3C2, H3C3, H3C4, H4C1, H4C13, H4C2, H4C3, H4C5, H4C8, HFE, HLA-A, HLA-B, HLA-C, HLA-DMA, HLA-DMB, HLA-DOA, HLA-DOB, HLA-DPA1, HLA-DPB1, HLA-DQA1, HLA-DQA2, HLA-DQB1, HLA-DQB2, HLA-DRA, HLA-E, HLA-F, HLA-G, HMGN4, HSPA1A, HSPA1B, HSPA1L, IER3, ILRUN, IP6K3, ITPR3, KIAA0319, KIFC1, LEMD2, LPCAT3, LSM2, LST1, LTA, LTB, LY6G5B, LY6G5C, LY6G6C, LY6G6D, LY6G6F, MAS1L, MCCD1, MDC1, MICA, MICB, MOG, MPIG6B, MRPS18B, MSH5, MUC21, MUC22, MUCL3, NCR3, NELFE, NEU1, NFKBIL1, NKAPL, NOTCH4, NRM, OR10C1, OR11A1, OR12D2, OR12D3, OR14J1, OR2B2, OR2B6, OR2H1, OR2H2, OR2J1, OR2J2, OR2J3, OR2W1, OR5V1, PACSIN1, PBX2, PFDN6, PGBD1, PHB2, POLR1H, POM121L2, POU5F1, PPARD, PPP1R10, PPP1R11, PPP1R18, PPT2, PRRC2A, PRRT1, PRSS16, PSMB8, PSMB9, PSORS1C1, PSORS1C2, RGL2, RING1, RIPOR2, RNF39, RNF5, RPL10A, RPP21, RPS18, RXRB, SAPCD1, SCAND3, SCGN, SFTA2, SKIC2, SLC17A1, SLC17A2, SLC17A3, SLC17A4, SLC44A4, SLC6A2, SPDEF, SYNGAP1, TAP1, TAP2, TAPBP, TCF19, TDP2, TEAD3, TNF, TNXB, TRIM10, TRIM15, TRIM26, TRIM27, TRIM31, TRIM38, TRIM39, TRIM39-RPP21, TRIM40, TSBP1, TUBB, TULP1, UBD, UQCC2, VARS1, VARS2, VPS52, VWA7, WDR46, WHR1, ZBTB12, ZBTB22, ZBTB9, ZFP57, ZKSCAN3, ZKSCAN4, ZKSCAN8, ZNF165, ZNF184, ZNF311, ZNF322, ZNF391, ZSCAN12, ZSCAN16, ZSCAN23, ZSCAN31, ZSCAN9

Column: mmc9.xlsx-Table_S11_-_FUMA_C4-Unnamed_1
Caption: of the identified genes associated with C4 concentration were on chromosome 6, FUMA/MAGMA (257/263, **Table S11**)  Table S11. Significant genes of C4 concentration by FUMA, related to Figure 2
Genes (237): ABCF1, ABHD16A, ABT1, AGER, AGPAT1, AIF1, ANKS1A, APOM, ARMC12, ATAT1, ATF6B, ATP6V1G2, B3GALT4, BAG6, BAK1, BRD2, BTN1A1, BTN2A1, BTN2A2, BTN3A1, BTN3A2, BTN3A3, BTNL2, C1RL, C1S, C2, C6orf136, C6orf15, C6orf47, C6orf62, CARMIL1, CCHCR1, CDSN, CFB, CLIC1, CLPS, COL11A2, CSNK2B, CUTA, CYP21A2, DAXX, DCDC2, DDAH2, DDR1, DDX39B, DHX16, DXO, EGFL8, EHMT2, EMG1, FKBP5, FKBPL, FLOT1, GABBR1, GNL1, GPANK1, GPSM3, GPX5, GPX6, GRM4, GTF2H4, H1-1, H1-2, H1-5, H1-6, H2AC1, H2AC6, H2BC1, H2BC11, H2BC12, H2BC13, H2BC15, H2BC4, H2BC5, H3C12, H3C4, H4C3, H4C8, HFE, HLA-A, HLA-B, HLA-C, HLA-DMA, HLA-DMB, HLA-DOA, HLA-DOB, HLA-DPA1, HLA-DPB1, HLA-DQA1, HLA-DQA2, HLA-DQB1, HLA-DQB2, HLA-DRA, HLA-E, HLA-F, HLA-G, HMGN4, HSPA1A, HSPA1B, HSPA1L, IER3, ILRUN, IP6K3, ITPR3, KIAA0319, KIFC1, LEMD2, LPCAT3, LSM2, LST1, LTA, LTB, LY6G5B, LY6G5C, LY6G6C, LY6G6D, LY6G6F, LY6G6F-LY6G6D, MAS1L, MCCD1, MDC1, MICA, MICB, MOG, MPIG6B, MRPS18B, MSH5, MUC21, MUC22, MUCL3, NCR3, NELFE, NEU1, NFKBIL1, NKAPL, NOTCH4, NRM, OR10C1, OR11A1, OR12D3, OR14J1, OR2B2, OR2B6, OR2H1, OR2H2, OR2J1, OR2J2, OR2J3, OR2W1, OR5V1, PACSIN1, PBX2, PFDN6, PGBD1, PHB2, POLR1H, POM121L2, POU5F1, PPARD, PPP1R10, PPP1R11, PPP1R18, PPT2, PRRC2A, PRRT1, PRSS16, PSMB8, PSMB9, PSORS1C1, PSORS1C2, RGL2, RING1, RIPOR2, RNF39, RNF5, RPL10A, RPP21, RPS18, RXRB, SAPCD1, SCAND3, SCGN, SFTA2, SKIC2, SLC17A1, SLC17A2, SLC17A3, SLC17A4, SLC44A4, SLC6A2, SPDEF, SYNGAP1, TAP1, TAP2, TAPBP, TCF19, TDP2, TEAD3, TNF, TNXB, TRIM10, TRIM15, TRIM26, TRIM27, TRIM31, TRIM38, TRIM39, TRIM39-RPP21, TRIM40, TSBP1, TUBB, TULP1, UBD, UQCC2, VARS1, VARS2, VPS52, VWA7, WDR46, WHR1, ZBTB12, ZBTB22, ZBTB9, ZFP57, ZKSCAN3, ZKSCAN4, ZKSCAN8, ZNF165, ZNF184, ZNF311, ZNF322, ZNF391, ZSCAN12, ZSCAN16, ZSCAN23, ZSCAN31, ZSCAN9

Column: mmc8.xlsx-S7_-_C4_GWAS_COJO-Unnamed_14
Caption: independent SNPs. For C4 protein concentration, 34 autosomal SNPs were identified as genome-wide significant (**Table S7**)  Table S7. Independent SNPs by COJO from GWAS of C4 protein concentration, related to Figure 2
Genes (11): BAG6, C4BPA, GPANK1, IL6, NOTCH4, SERPINA1, SKIC2, TNXB, TSBP1, VARS1, WHR1
